Paper: PMC7131892 (part 55 of 222)
Gene lists read by software from the paper's tables and supplementary files (Rummagene). Names were converted to human gene symbols, whatever the organism studied; row order is not kept.

Column: NIHMS1554664-supplement-Sup_DataSet_5.xlsx-GO_MS-Unnamed_15
Caption: top of the list by performing an incremental enrichment analysis (Methods, see Supplementary Data 4–**5**)  Supplementary Data 5 Gene ontologies of brain disorder risk genes based on cMAGMA
Genes (311): ABCA7, ACADM, ACADVL, ACHE, ACOX1, ACSF3, ADAM15, ADCY3, AHR, AIMP2, AKAP8L, ALDH1A3, AMBRA1, ANK3, AP3D1, APAF1, APOC1, AQP6, ARHGAP31, ARID1B, ASCL1, ATP6V0D1, AVP, B3GLCT, BAIAP2, BAIAP2L1, BCL3, BFAR, BIRC3, BLNK, BMP4, BMP7, C1QBP, C8A, CACNA1A, CACNG4, CAND1, CAPG, CASP3, CASP8, CASQ1, CASR, CCDC88A, CCL17, CCL2, CCL7, CCND1, CCNT2, CCT8, CDC37, CDH1, CDK2, CDK4, CHAT, CHD1, CHRNA2, CHURC1-FNTB, CIRBP, CLEC16A, CNTN1, COG3, COG7, COL11A1, COL1A1, COQ8B, CRTAM, CRY2, CRYAB, CTDP1, CTNS, CTSD, CUL3, CYP3A43, DBH, DDB2, DFFA, DGAT2, DICER1, DLG4, DMPK, DNAH9, DNAJC10, DPEP1, DUOX2, EDN1, EFTUD2, EIF2AK4, EPB41L3, EPHA3, EPHX2, ERBB3, ESRRA, EXOSC5, EXOSC9, EZR, FBL, FGF19, FGF2, FGF4, FGFR2, FKBP1B, FMNL2, FMO2, FOXF1, FYN, GALNT8, GAPDH, GCDH, GCG, GFAP, GIPR, GMNN, GRHL2, GRIN2C, HCN2, HCST, HDAC1, HES5, HIP1, HM13, HNF4A, HS6ST3, HSD11B2, IGF1, IL10RA, IL12B, IL1R1, IL2RB, IL6, IL7R, INO80E, INPP5K, IQGAP2, ISL1, ITGB3, KCNK2, KCNK4, KCNQ1, KDM2B, KDM3A, KEAP1, KHSRP, KLF5, LAX1, LETMD1, LIG3, LPIN1, LTBP1, MAN2B1, MAP4K3, MAPK1, MAPK3, MAS1, MAU2, MEF2A, MEF2C, MNAT1, MRPL24, MRPL28, MTMR4, MTR, MXD1, MYBPH, MYH14, MYL12A, MYOCD, MYOG, NCAPH2, NCOA1, NCOR2, NEK4, NFE2L2, NFKBIA, NFKBIE, NOD1, NPPA, NR5A2, NRDC, NRG1, NRP2, NSD1, NTN1, OPTN, OR8J3, OVOL1, P2RX1, PAFAH1B1, PARK7, PARP9, PAX7, PAX8, PDCL3, PDE4A, PDE4C, PDE4D, PDE7B, PDGFB, PECR, PFKFB2, PHLPP2, PHOSPHO1, PHPT1, PICK1, PIK3CD, PIK3R2, PINK1, PKD2, PNLDC1, POLR1F, POLR2B, POR, PPARG, PPIL1, PRDM1, PRDX1, PREX1, PRKACA, PRKD2, PSEN1, PSMC1, PSMC4, PSME1, PTGES3L-AARSD1, PTHLH, PTPN1, PYHIN1, RAB3A, RAB3GAP1, RAB4A, RAB7A, RBMS3, RELA, REXO2, RHBDD1, RHOA, RIPK1, RNF32, RNH1, RPS6KA2, RPS6KB1, RSF1, RTEL1, SEC24C, SEMA3C, SEMG1, SEMG2, SEPHS2, SERPINE1, SHMT1, SIPA1, SIRT2, SIRT4, SLC10A6, SLC15A1, SLC34A2, SLC35B2, SLC6A4, SLC6A5, SLC9A3, SLCO1B1, SLCO2B1, SLCO5A1, SMAD3, SMARCB1, SNAP23, SNCAIP, SNU13, SNX1, SOD1, SOX9, SP3, SPAG9, SPNS2, SPTB, SREBF1, SRF, SRP54, ST3GAL5, STARD3NL, SULT1A1, TALDO1, TBX5, TCF15, TERF1, TF, THNSL2, THRSP, TICAM1, TIGAR, TNC, TNFRSF1A, TPH1, TRIP4, TRIR, UGT1A9, UQCC1, UTP25, UTRN, VCAM1, VEGFA, WIZ, WNT5A, WNT8A, YBX2, YY1, ZC3H7A, ZCCHC8, ZMYND11, ZNF106, ZNF541, ZRANB3

Column: NIHMS1554664-supplement-Sup_DataSet_5.xlsx-GO_MS-Unnamed_16
Caption: top of the list by performing an incremental enrichment analysis (Methods, see Supplementary Data 4–**5**)  Supplementary Data 5 Gene ontologies of brain disorder risk genes based on cMAGMA
Genes (302): ABCC2, ACOX2, ACSL1, ACSM4, ACTB, ADCY10, ADH1B, ADRB1, AFG3L2, AGK, AKR1B10, AKR1C3, ALKBH5, AMFR, ANKRD13C, ANO6, AP1S1, APAF1, APP, ASXL1, ATF2, ATP6V0E2, AUTS2, B4GALNT3, BBS2, BCL10, BCL3, BECN1, BIRC5, CACNG7, CAMK2B, CASP8, CASR, CAV1, CBFA2T3, CCDC6, CCL11, CCL2, CCL7, CCL8, CCNT1, CCNT2, CCT3, CCT8, CD276, CDC37, CDK13, CHI3L1, CLCN6, COA1, COL1A1, COQ3, CORO1A, CP, CPOX, CRHBP, CRY1, CRYM, CSNK2A1, CTDP1, CTNNA1, CUL7, CYLD, CYP1A1, CYP27B1, CYP2E1, CYTH3, DCTPP1, DDAH1, DDX11, DKK3, DLG1, DMGDH, DNAJC28, DNAJC4, DNM2, DNMT3B, DUSP5, DYNLT1, ECD, EDN1, EHD2, EIF2S1, EPB41L1, ERC1, ESRRB, FA2H, FADS1, FAR2, FBLN5, FGF20, FGF4, FGFR2, FHL2, FKBP1A, FKBP1B, FMO4, FOSL1, FOXJ2, FOXP1, FUT4, FUZ, FYCO1, GAB1, GALK1, GALNT15, GNPAT, GPC1, GRAMD4, GRAP2, GRM2, GTPBP1, GUCY1B1, HARS2, HAS3, HCLS1, HDAC4, HDAC7, HEATR1, HERPUD1, HK2, HNRNPA2B1, HOMER1, HOXB1, HSF2, HSP90AA1, HYOU1, IFNG, IL10RA, IL12A, IL12B, IL17F, IL4, INPP4A, INPP4B, INPP5K, ITGAM, ITPR2, JAZF1, KAT5, KCNAB2, KCNC3, KDM4C, KIF17, KLF2, KRAS, LIF, LIMCH1, LRP1, LRP2, LRRTM2, LTBR, MAN1A1, MAP4K5, MAS1, MEGF10, MIF, MIP, MME, MMP8, MRE11, MRPL9, MRPS33, MT3, MTHFD1L, MTREX, MXD1, MYBPC3, MYH1, MYOT, NDE1, NHERF1, NKX3-1, NLGN1, NOS1, NR1D1, NR1H2, NR1H4, NTN4, NUB1, NUDT4, OPN3, OPTN, OR5I1, OXT, PAK1, PARK7, PAX7, PAX8, PAXX, PCDHB15, PCSK5, PDPN, PDXK, PGR, PHB1, PICALM, PIGZ, PIH1D1, PIK3C3, PIK3CG, PKD2, PLCL2, PLTP, POLI, POLR3G, PPARG, PPARGC1A, PPP3CB, PPP3CC, PRDX1, PRKAA1, PRKAR1A, PRKCE, PSEN1, PSMC5, PSMD5, PSME2, PTGDS, PTGES3L-AARSD1, PTGS2, PTPN12, RAB11A, RABGAP1, RABGGTB, RAD18, RAD51, RAI1, RASGRP1, RB1, RELA, RHOA, RIMS1, RORA, ROS1, RTEL1, RTN4R, RUNX3, SCTR, SEMG1, SFRP1, SIRT2, SLAMF7, SLC12A5, SLC1A2, SLC25A22, SLC35A1, SLC44A3, SLC5A12, SLCO1C1, SLCO2B1, SLCO5A1, SMARCD1, SMARCD3, SNRNP70, SNRPF, SNX5, SOCS2, SPATA20, SRC, SRI, STMN4, SULT1A3, SULT2B1, SYNGR1, SYT1, SYT12, SYT6, TAF1B, TBX5, TGFB1, TGFBR3, TIMM44, TLR4, TNFRSF8, TOE1, TP63, TRAF2, TRERF1, TRIM37, TRIP12, TXK, UBE2Q1, UBR5, UGT1A1, UNC13D, USP2, UTP6, VCL, VDR, VIM, VPS35, XBP1, YWHAH, ZC3H12A, ZFP36, ZFP36L1, ZMPSTE24, ZMYND8, ZNF207, ZNF304, ZPBP2

Column: NIHMS1554664-supplement-Sup_DataSet_5.xlsx-GO_MS-Unnamed_17
Caption: top of the list by performing an incremental enrichment analysis (Methods, see Supplementary Data 4–**5**)  Supplementary Data 5 Gene ontologies of brain disorder risk genes based on cMAGMA
Genes (289): ABCC9, ABHD17B, ACR, ACTB, ACTG1, ACTR2, ACVR1C, ADGRB2, ADH5, ADRA1A, AGO2, AIP, ALDOA, ALKBH1, ANGPT1, APBA3, APOBEC3C, APOE, APP, ARF6, ASGR1, ATP1A1, ATP6V0A2, B2M, B4GALNT1, BBS9, BCL10, BECN1, BMAL1, BMPR1A, CAB39, CACNA1A, CAPG, CARM1, CASP8, CAV2, CCDC47, CCL2, CCL20, CCL8, CCNK, CCT2, CCZ1, CD9, CDH1, CDH6, CEACAM5, CGB2, CHAC1, CHD1, CHD4, CHEK2, CHGA, CHMP2B, CHRNA3, CLASP1, CLK1, CNN2, COASY, COG8, COL16A1, COQ10A, CPEB2, CREBL2, CSF2RB, CTNNA1, CTSH, CYP1A2, CYP46A1, DAD1, DARS1, DECR1, DGKI, DHCR24, DLG1, DLG4, DNM2, DR1, EDC4, EGR2, EHD3, EIF2AK1, ELOVL1, ELP1, EMILIN1, ENO3, ENPP1, EPB41L4B, ERBIN, ERCC1, ESRRA, ETFDH, EYA2, EZH2, F2RL2, FAS, FASTKD3, FBXW11, FCF1, FGF20, FGFR2, FOXJ2, FPGT, FTCD, GALNT1, GCLM, GCSH, GGCT, GGPS1, GNAO1, GNAS, GNRH1, GRIK2, HARS2, HDAC4, HIP1R, HNRNPD, HPN, HSD3B2, HSP90AA1, IKZF1, IL12B, IL1R1, IL1R2, IL7R, IMPA2, IRAK3, ISG20, ISG20L2, ITCH, ITGA4, ITGAM, ITGB1BP1, ITGB3, KDM4C, KHSRP, KITLG, KRR1, LDLR, LGMN, LIF, LIMA1, LPL, LRP1, LRP2, LRWD1, LUC7L2, LYN, MACF1, MACROH2A2, MAN2A1, MAPK1, MAPK8IP2, MBD2, MBIP, MFSD2A, MIF, MME, MMP19, MMP2, MMP3, MRPL39, MRPS18A, MSX2, MTRR, MYH3, MYO15A, NCAPH2, NCOR2, NDRG1, NEDD4, NEDD4L, NFE2L2, NNAT, NOTCH3, NPPA, NR1D1, NR1H3, NRP1, NTN4, NUFIP1, OBSL1, OR2C1, P2RX3, P2RY1, PAX2, PAXIP1, PCDH15, PDE2A, PDE4D, PEX16, PFKFB2, PGM5, PHPT1, PIP5K1B, PITPNM2, POLD1, POLR1G, POLR2B, PPARG, PPARGC1A, PPP5C, PRDX6, PREX2, PRF1, PRKAR1A, PRPF31, PRSS21, PSEN1, PSMD7, PSMD8, PTH, PTH1R, PTHLH, PTK2B, PTK7, PTPMT1, QKI, RAB27B, RAPGEF2, RELA, RFLNB, RIPK1, RNF14, RNF4, ROGDI, RPH3A, RPS6KB1, RYBP, SACK1A, SCN1B, SCN7A, SEMA6D, SEMG1, SIN3B, SIRT1, SIRT2, SIRT4, SIX1, SLC14A1, SLC22A14, SLC26A3, SLC29A4, SLC32A1, SLC36A2, SLC6A12, SLC6A5, SLCO1C1, SLK, SMO, SNAPC1, SOD1, SPAST, SPI1, SPTB, SQSTM1, SRM, SRRT, SSTR4, STAT1, SULT1A2, SYVN1, TACR2, TBX21, TGFB1, TGFBR3, TICAM1, TIMM13, TIMM50, TNK2, TNRC6B, TP63, TPH1, TRAF2, TRPM2, TSPAN2, TYR, UBE2S, UBR1, UGT1A8, USP28, VDR, VEGFA, WNT11, WNT5A, ZBTB1, ZFAND6, ZNF706, ZNHIT1

Column: NIHMS1554664-supplement-Sup_DataSet_5.xlsx-GO_MS-Unnamed_18
Caption: top of the list by performing an incremental enrichment analysis (Methods, see Supplementary Data 4–**5**)  Supplementary Data 5 Gene ontologies of brain disorder risk genes based on cMAGMA
Genes (284): ACHE, ACVR1, ADCY7, ADCY9, ADH5, ADORA2A, AFF4, AGAP2, AGMAT, AHRR, AKR1B10, AKR1B15, AKT2, AMT, ANGPTL8, APH1A, APLP1, APOE, APP, AQP5, ARFGEF1, ARHGEF10, ARHGEF10L, ARID5A, ATG13, ATP1A1, ATP1B3, ATP8B1, B9D2, BBOX1, BCAR1, BMP4, BMPR1A, BRCA1, C8G, CALCA, CALR, CAMK2A, CAPG, CASC3, CASR, CAT, CBFB, CCL24, CCL8, CCNA2, CCNK, CCRL2, CCT3, CCT8, CDCA5, CDH15, CELF2, CEP68, CHMP5, COMT, CORO1A, COX10, CPXM1, CTDNEP1, CUL3, CYP1A1, DAB1, DARS1, DCAF1, DLG2, DNMT3B, DOC2A, DOCK4, DPYSL3, DSP, DTX3L, DUSP2, DYNC1I2, EDN1, EGF, EIF2AK2, EN2, ENTPD4, EPHB1, ESR1, EZH2, EZR, FANCC, FBH1, FBLN5, FIG4, FOXP1, FSCN2, FUS, FUT9, GAB1, GABRA2, GAD2, GALM, GALNT8, GCH1, GDI2, GLRA1, GRB10, GRM5, GSR, GSTP1, HCK, HDAC1, HES5, HEXB, HIF1A, HOXD3, HSPA5, HYAL1, HYAL2, IFNG, IGF1, IL13, IL1R1, IL6, ILK, INPP5K, ITGA8, ITPKB, KCNA10, KDM3A, KDM4C, KIF13A, KIRREL3, KITLG, L3MBTL3, LHB, LIN28A, LTK, MAD2L2, MAN1B1, MAPK1, MAPK14, MAPK8, MAPKAP1, MED20, MIER2, MKS1, MMP20, MNAT1, MPV17L, MRC2, MRGPRX2, MRNIP, MRPL13, MRPS31, MRTO4, MUC1, MYOCD, NCBP2, NDUFA9, NETO1, NFATC1, NFATC4, NFE2L2, NHLH2, NKAIN1, NKX3-1, NOS1, NOS3, NOTCH3, NOX4, NR1H3, NUS1, OR5AU1, P2RX1, P2RY1, PAFAH1B1, PANX1, PARK7, PDGFB, PELO, PER3, PF4V1, PGR, PHB1, PHF21A, PHPT1, PICALM, PLPP1, PLRG1, PNLDC1, PNPLA8, POFUT2, POPDC1, POU4F2, PPARG, PPARGC1A, PPP1R9B, PPP3CB, PRKAA1, PRLR, PRM1, PRPF19, PRRX1, PRSS8, PSMC6, PSMD3, PSME4, PTGES3, PTPN4, RAB21, RAB3A, RAPGEF3, RASGRP1, RB1CC1, RBMS3, RCL1, REST, RHBDF2, RHOA, RIMS1, RNF4, RPH3A, RRP9, SCN9A, SEMA3A, SEMA4D, SIRT4, SLC10A4, SLC11A1, SLC22A14, SLC22A8, SLC25A22, SLC25A4, SLC34A1, SLC36A1, SLC44A1, SLC50A1, SLC6A9, SLC9A1, SMARCD3, SMO, SMPD2, SNAP23, SNW1, SNX2, SOD1, SOS1, SPI1, SPN, STARD10, SYNE2, SYT1, SYVN1, TAB1, TAF12, TAF2, TANC1, TBPL1, TBX21, TEK, TF, TGFB2, THPO, TICAM1, TIMM9, TLR4, TMED2, TMEM161A, TMEM97, TNFRSF1A, TNFRSF1B, TNNI3K, TNRC6C, TOM1, TPM1, TRAF4, TRIM32, TRIM37, TSG101, TTYH1, TYR, UBQLN1, UFL1, UGT1A10, VEGFA, WARS2, WNT5A, WNT9B, ZC3H13, ZFAT

Column: NIHMS1554664-supplement-Sup_DataSet_5.xlsx-GO_MS-Unnamed_19
Caption: top of the list by performing an incremental enrichment analysis (Methods, see Supplementary Data 4–**5**)  Supplementary Data 5 Gene ontologies of brain disorder risk genes based on cMAGMA
Genes (280): AAK1, ABCC5, ABRAXAS1, ACSS1, ADAMTS13, ADCY1, ADCY4, ADH4, AKT2, ALDOA, ALKBH5, ANTXR1, AP1S1, APOE, APP, AQP7, ARID4B, ATP2B1, BCL6, BHMT, BIRC2, C1QTNF6, CACNG1, CACNG4, CALCA, CALR, CAMK2A, CAMK2G, CASP9, CBLB, CBLN1, CCDC88C, CCL7, CCNT2, CCR2, CCR6, CCRL2, CD44, CDH1, CGB3, CHD4, CHMP7, CLU, CNGB1, CPA1, CREB1, CRH, CTNNA1, CTNNA2, CYBA, CYP1A2, DARS2, DGAT1, DLG4, DNAJB8, DNAJC11, DUSP7, EDEM2, EDEM3, EDN1, EGF, ERBB3, ESPN, ESR1, EVI5, EZH1, FASLG, FAT4, FBP1, FDPS, FGF22, FGF4, FGF6, FKBP1A, FMO2, FOLR1, FUT1, FZD7, GAB1, GABRP, GALNT15, GAMT, GAPDH, GBA1, GHRHR, GOLGA4, GPC1, GPR35, GRIA4, GRIN1, GSTO2, GYG1, HDAC4, HEY2, HMOX1, HNRNPK, HOOK2, HOXB2, HSD17B1, IFNG, IL1R2, IL2RA, ILK, INPP5A, INS, IRAK3, ITGB1, ITGB3, ITPR1, JPH3, KARS1, KCNA4, KCNA5, KCNK2, KCNK4, KDM3A, KMO, KMT2A, KPNB1, KRT18, KRT8, LAT, MAPK1, MAPK3, MBD2, MBD3, MBTD1, MCUR1, MED17, MEF2A, MLKL, MMP27, MMP3, MRPL4, MRPL54, MVP, MYB, MYH2, MYL12A, MYOCD, MYOM3, NAV3, NCOA3, NCOA6, NECTIN2, NEDD4L, NEFH, NEK2, NFATC4, NFKBIA, NLGN1, NOS1, NOS3, NR1H2, NR5A1, NRP1, NSFL1C, NTRK3, NUDT16, OR9K2, OSBPL8, OVOL2, P2RX3, P2RX5, PARP9, PAXBP1, PCBD2, PCM1, PCSK9, PDE10A, PDSS1, PF4V1, PHF23, PHGDH, PHKB, PIK3CA, PIK3CB, PIKFYVE, PLA2G10, PLCH2, PLRG1, PNPLA8, POLR1E, POLR2E, PON3, PPARG, PPP1R12A, PRELID3B, PRKAA1, PRKCE, PRKCH, PSEN1, PSMA3, PSMD11, PTHLH, PTPN13, RAB7A, REST, RNF103, RNF168, RO60, ROCK1, RPS6KB1, RUFY3, SART1, SCMH1, SCO1, SEC61B, SEMA3C, SERGEF, SFRP4, SFTPD, SIRT1, SIRT2, SKP1, SLC10A6, SLC22A8, SLC22A9, SLC25A42, SLC44A3, SLC6A9, SLC8A2, SLC9A1, SLCO1A2, SMARCD1, SMCR8, SNAP23, SNCA, SNRNP70, SOX9, SPAST, SPR, SPX, SRR, STXBP3, SULT2B1, SYNE2, SYNGR1, SYTL3, TAF1L, TBC1D5, TBCC, TBPL1, TCF15, TCOF1, TERT, TFAP4, TH, THBS1, THRAP3, TIAL1, TICAM1, TIGAR, TLCD3B, TLR4, TM7SF3, TMC2, TNFAIP3, TNIP1, TOX3, TP73, TRIOBP, TRIP4, TSPAN9, TTC1, TTYH1, TUBG2, TUT7, UMPS, UNC13D, UTP20, UTP25, VEGFA, WARS2, WNT2B, WNT4, WNT9B, ZC3H12A, ZNF205, ZRANB1

Column: NIHMS1554664-supplement-Sup_DataSet_5.xlsx-GO_MS-Unnamed_20
Caption: top of the list by performing an incremental enrichment analysis (Methods, see Supplementary Data 4–**5**)  Supplementary Data 5 Gene ontologies of brain disorder risk genes based on cMAGMA
Genes (272): AARS2, ABAT, ABR, ACR, ACSM2B, ADGRL1, ADIPOQ, ADRA1A, AKR1C2, AKR1C4, AKT1, ALDH1L2, ALDOA, ALG10, AMH, ANGPT2, APOE, AQP3, ARL2BP, ARSB, ATAD1, ATP2B1, AVP, AXL, BABAM2, BAIAP2, BDNF, BIN1, BMAL2, BMP4, BRCA1, BUD31, C1QTNF3, CAB39, CALR3, CASQ2, CAV1, CCL2, CCL20, CCNK, CCR2, CD69, CD86, CDK4, CEL, CELSR1, CHMP2B, CHMP4B, CHRNB2, CLEC18C, CNOT1, CNOT12, CNTNAP1, COX16, CPPED1, CR1L, CRH, CRY2, CTDP1, CUL7, CYP11B1, CYP26A1, CYP27B1, CYP2W1, DARS2, DDAH1, DDIT4, DDX6, DNAH5, DSC2, DTX3L, EDEM1, EGF, EHD2, EHD3, ERCC1, EREG, ESR1, FECH, FEN1, FGF20, FGF21, FGF4, FGFBP2, FOLR1, FOXC1, FOXJ1, FOXO1, GABARAP, GABARAPL2, GAL3ST3, GAP43, GAPDH, GCAT, GGT7, GHRH, GLB1, GOLGA7, GPS2, GREM1, GRHL2, GRM8, GSS, HDAC1, HDAC9, HEATR1, HES2, HEY2, HIF1A, HMOX1, HNMT, HOMER1, HOMER2, HOXD13, HSP90AA1, HSPA5, HSPD1, HYAL2, IL12RB1, IL1R1, IL1R2, INPP5K, ITIH5, ITPKA, JAK1, JPH3, KCNA2, KCNK2, KDM4B, KDM5B, KIF26B, KRT19, LCP2, LETMD1, LIME1, LYN, MALT1, MAN1C1, MAP1A, MAP2K3, MAP3K4, MAP3K5, MEF2A, MMP11, MMP13, MMP2, MNT, MPV17L, MRNIP, MRPL32, MRPL42, MUL1, MUSK, MYH7, MYH8, MYO1C, NCOA1, NCOA6, NEFM, NFATC2, NHERF1, NR1H2, NRP1, NTRK1, OR8B12, OTUB1, P2RY6, PARK7, PCDH15, PDE1B, PDE4D, PDE7B, PDGFB, PDLIM4, PEX12, PFN2, PGGT1B, PGR, PHC1, PHPT1, PIK3IP1, PINK1, PKN2, PLCB3, POLR2D, POLR2F, PPARGC1A, PPM1F, PPP3CA, PRDX2, PRDX6, PRKAA1, PRM3, PSEN1, PSMC1, PSMD9, PSME4, PTGES, PTGS1, PTPN3, PTPRJ, PUM1, PUM2, PYCARD, RAB11A, RAC2, RASGRP2, RB1CC1, RIMS4, RPS6KB1, RRP36, RTN2, RYR1, S100A8, SASH1, SCAP, SCT, SELENON, SEMG2, SERPINC1, SHMT1, SINHCAF, SIX1, SLC10A5, SLC22A11, SLC22A9, SLC24A3, SLC35C1, SLC51A, SLC7A11, SLIT2, SMARCA4, SMURF1, SNRNP40, SNRPB, SNX5, SOCS2, SOS1, SPIDR, SPRED1, SPTB, SSH1, STMN4, SULT1A3, SYT9, TAF12, TCF3, TCF7, THRA, TIE1, TLR4, TNFAIP3, TNFRSF11A, TP63, TRAF2, TRPA1, TRPM5, TSPO, TTBK2, TTC19, TTN, UBQLN1, UBR2, UGT1A7, USP13, VEGFA, VNN1, WNT4, WNT9B, ZC3H12A, ZC3HAV1, ZFP36L2

Column: NIHMS1554664-supplement-Sup_DataSet_5.xlsx-GO_MS-Unnamed_21
Caption: top of the list by performing an incremental enrichment analysis (Methods, see Supplementary Data 4–**5**)  Supplementary Data 5 Gene ontologies of brain disorder risk genes based on cMAGMA
Genes (265): AAK1, AARS2, ADAMTS14, ADCY3, ADCY5, ADD2, ADGRG6, ADRA2A, AIMP2, AKT1, ALDH7A1, ANK3, APBA2, APLNR, AQP2, ARHGAP10, ARID1B, AURKA, BASP1, BCL6, BHLHE41, BMP7, CALB1, CALML5, CAPN1, CBR3, CCL11, CCR2, CCS, CCT2, CD59, CD80, CDH23, CDH8, CEMIP2, CERK, CHD1, CHMP5, CIRBP, CIT, CNOT2, COX17, CPEB3, CR1, CRH, CRKL, CRYAB, CRYM, CSF2RB, CTNNA1, CTNNA2, CXCR4, CYLD, CYP26A1, CYP27B1, CYP2D6, DAG1, DCLK3, DCN, DDB1, DLG4, DLL1, DNMT3B, DRD3, DSC3, DSP, DUSP8, DYNLL1, EDEM1, EDEM2, EGF, EGLN1, EGR2, EIF2B5, ELAVL4, EMG1, EPM2AIP1, ERRFI1, ESRRA, EZR, FADS1, FCF1, FDX1, FECH, FGFR1, FGFR2, FKBP1A, FKBP1B, FNTA, FOXA1, FOXF1, FOXO3, FOXP2, FUT2, GDA, GMDS, GREM1, GREM2, GRID1, GRIN1, GRIN2C, GRPEL1, GTF2B, HERPUD1, HES2, HK2, HLTF, HSP90AA1, HSPE1, IGF1R, IGFBP3, IGFBP4, IGSF22, IKBKB, IL12A, IL1R1, INSR, ISG20, ISOC2, JPH4, KCNC2, KCNJ2, KCNK5, KDM3B, KDM4C, LDLR, LIMA1, LRWD1, LTBP1, LYPLA1, MAP1LC3B, MAPK8IP1, MBD3, MCM2, MED17, MIEF1, MIER2, MILR1, MMP9, MPL, MRPL27, MRPL38, MTHFS, MYF6, MYH10, MYO1D, NARS1, NCKAP1L, NFASC, NFIB, NFKBIA, NLGN1, NME4, NOX4, NPHP4, NRG1, OBP2B, ORMDL3, OXT, P2RY1, PARK7, PAX2, PAX8, PDE5A, PDGFB, PGM3, PICALM, PKN2, PLCG1, POLR2K, PPARA, PPARG, PPP1R15A, PRDM12, PRKAA1, PRKAR2A, PRKCI, PSMB5, PSMC4, PSMD14, PTGIR, PTGS2, PTK2B, PTPN18, PTPRC, PTPRN, PXDN, RAB11A, RAD51, RANBP3, RAPGEF2, RAPGEF3, RARA, RASD2, RETN, RGS1, RIMBP2, RIMS4, RIPK1, RNF168, RNF8, RPH3A, RPN2, RPRD1B, RRAGD, SARDH, SFSWAP, SHH, SKP1, SLC22A11, SLC22A13, SLC23A2, SLC26A5, SLC27A2, SLC32A1, SLC35D3, SLC51B, SLC6A20, SMARCE1, SNRPB2, SOCS2, SPAST, SPO11, SPTB, SQSTM1, SRI, STAT3, STAU2, STC1, SUPT16H, SYT12, TAL1, TBC1D10C, TCF21, TDG, TFF1, TGFA, TGFBR3, TH, TIMP2, TMEM38A, TNFSF13B, TNP2, TP53BP1, TP63, TP73, TPCN2, TPTE2, TRAF3, TUBB4A, TUT4, TYRO3, UBQLN1, UGT1A4, UGT3A1, UNC13A, VDR, VEGFA, VNN2, VRK2, WDR1, WNT4, XBP1, YBX3, ZC3H12A

Column: NIHMS1554664-supplement-Sup_DataSet_5.xlsx-GO_MS-Unnamed_22
Caption: top of the list by performing an incremental enrichment analysis (Methods, see Supplementary Data 4–**5**)  Supplementary Data 5 Gene ontologies of brain disorder risk genes based on cMAGMA
Genes (256): AAAS, AACS, ABHD14A-ACY1, ABRAXAS1, ACER2, ACTN1, ACTR6, ADAM15, ADCY3, ADCY8, ADIPOQ, AEN, AHI1, AHNAK, AKR1C4, AKT1, APOA2, ASPM, ATIC, ATP23, ATP7B, B3GALNT2, BHLHE41, BID, BMI1, BMP7, C2CD5, CACNG5, CALCA, CALR, CAMSAP3, CAMTA2, CANX, CARS2, CCDC6, CCL13, CCR2, CD2, CEACAM6, CHAD, CHCHD2, CHGA, CLIC3, CLTA, COL4A1, COL6A1, COQ2, CPQ, CRLS1, CST3, CTNNB1, CTSA, CTSC, CTSH, CUL1, CYP11B2, CYP2D6, CYP2U1, DAB1, DAGLB, DBH, DCBLD1, DLG1, DNAJC6, DNMT1, DOC2B, DOCK3, DPYSL2, DSC1, ECD, EDN1, EGR2, ERCC2, EYA2, EZR, FCRL3, FDXR, FGF20, FGF22, FKBP1B, FLOT2, FLT3, FN1, FOXB1, FPGS, FSHR, FUT7, GAB2, GABARAPL2, GATA3, GJA1, GJB2, GNL3, GNPTG, GRB7, GREM1, GRIN2A, GRIN2B, GTF2A2, HAO1, HAS2, HAUS4, HCN1, HDAC11, HDAC9, HEY2, HOMER1, HSD17B6, HYAL2, IGF1, IGFBP1, IL18, IL36R, IL6, ILK, INTS6, ITGA8, ITGB3, ITGB8, ITPR2, JAG1, KCNK2, KCNQ1, KDM4B, KDM5A, KRI1, LAMTOR1, LPL, LRAT, LTBR, LYPLA1, MACROH2A1, MAEA, MAP3K5, MAP4, MAPK1, MAPK3, MAPK9, MBD3, MC3R, MED21, MEPCE, METTL16, MGLL, MPV17L2, MRPL51, MSH4, MT3, MTMR6, MYBPH, MYF5, NANP, NAPA, NCOR2, NF2, NFAT5, NFE2L3, NIPBL, NLGN2, NNT, NOG, NPFF, NPPA, NQO1, NTS, NUDT5, OLFM2, OR8I2, OS9, P2RY6, PARK7, PDE4B, PDGFB, PEX14, PICALM, PIK3CA, PIM1, PKDCC, PKP2, PLEC, PLEKHO2, PLXNA4, POLR2E, PPARA, PPARG, PPARGC1A, PPP1R16B, PPP2R3C, PREX1, PRIMA1, PRKAA1, PRPF19, PSMA6, PTK2B, QRSL1, RAB3A, RAC1, RALB, RHOA, RLN2, RNF125, RNF31, RORA, RPL18, SCRIB, SEM1, SGF29, SH2D3A, SIN3B, SLC17A8, SLC22A13, SLC24A1, SLC29A3, SLC32A1, SLC6A5, SLC75A1, SLCO4C1, SMARCE1, SMO, SNU13, SPPL3, SPRED2, SQLE, SREBF1, STAT3, STAT6, SULF1, SULT1A3, SURF1, TBX5, TCP1, TEAD2, TEK, TH, TIAM1, TLL1, TM9SF4, TRIOBP, TRIP6, TTBK1, U2AF2, UBA6, UBE2B, UBE2N, URB2, UTP20, VCL, VIM, VPS18, WDR5, WDR7, XRN1, YY1, ZC3H10, ZC3H12A, ZNF804A

Column: NIHMS1554664-supplement-Sup_DataSet_5.xlsx-GO_MS-Unnamed_23
Caption: top of the list by performing an incremental enrichment analysis (Methods, see Supplementary Data 4–**5**)  Supplementary Data 5 Gene ontologies of brain disorder risk genes based on cMAGMA
Genes (253): ABCA1, ABCG1, ABHD17A, ACAT1, ACHE, ACOD1, ACSL1, ACTB, ACVR2A, ADAM15, ADCY9, ADD2, ADGRD1, ADRM1, AHR, AKR1B1, ALX4, AOC3, AQP4, AQP9, ARAP1, ARCN1, ARHGEF10L, ATG5, ATP1A3, BCL10, BCL3, BECN1, BIRC3, CACNA1S, CACNG4, CAMTA1, CAND2, CAPN10, CATSPER1, CCL22, CCRL2, CD44, CDC5L, CHN1, CHRNB2, CLASP1, CLEC16A, CNGB3, CNIH2, CNN2, COQ8A, CORO1B, CRK, CST3, CTNNB1, CTSH, CXCR4, CYB5B, CYP3A5, DAGLB, DDX20, DDX54, DENND1A, DERL1, DKKL1, DLG4, DOCK5, DUOX1, EDN1, EGF, EGFR, EIF2AK2, EIF2B3, ERBB4, EREG, ERI2, ERRFI1, EXOSC9, EYA1, EZR, F2, FA2H, FASLG, FBXL4, FIBP, FOLR1, FOXP1, FSCN1, FUT7, FUT8, FZD9, GGH, GLDC, GLI1, GLS, GOT2, GPC1, GRIN2B, H3-4, HIF1A, HIP1, HLTF, HMBOX1, HMGCR, HOOK2, HP, HRC, HSF1, IGF1, IL2RA, KAT2A, KCNJ2, KDM6B, KIF1B, KMO, LAMB2, LAPTM4B, LCK, LDLR, LMAN2, LOXL2, LSM8, MALL, MAP2K2, MAP2K3, MAPK1, MAPK3, MAPK7, MAVS, MBL2, MEIS3, MICAL1, MKNK1, MMP3, MPHOSPH10, MTRF1L, MYBPC1, MYBPC3, MYBPH, MYCN, MYL12B, MYO7A, NAB1, NAPA, NARS1, NARS2, NEK3, NFATC4, NFKBIA, NGDN, NINL, NOS3, NOTCH1, NR1D1, NRG1, NUDT21, NUDT4, NUP98, OLFM4, OR8U1, OXCT1, P2RX7, PCDH8, PCGF1, PCGF5, PDE11A, PDE2A, PDE4B, PDGFB, PEDS1-UBE2V1, PEX7, PFDN5, PFKFB2, PFKFB3, PGR, PHLDA2, PIAS1, PIP4P2, PITRM1, PLA2G3, PLCG1, PLOD2, PLPP1, PMS2, POGLUT1, POLR2C, POLR2F, POLR3K, PPM1F, PPP3CB, PRDM1, PRKAG2, PRNP, PSME2, PTAR1, PTPN2, PTPN23, RAB31, RAB3A, RAC2, RAD21, RBP4, RC3H1, RHOA, RIOK2, RIOK3, RLN1, RNF168, RRS1, RTN4R, RUVBL2, SAP30L, SART3, SEC24B, SEMA3A, SHANK1, SIX5, SLC12A1, SLC17A8, SLC25A22, SLC8A1, SLCO2A1, SLCO4C1, SMAD7, SNAP23, SNX1, SQSTM1, SRC, SYNE4, SYNM, SZT2, TCF4, TERT, TESK2, TGFB1, TH, THRAP3, TMCC2, TNFRSF11A, TP63, TPR, TPX2, TRIM50, TUBD1, UGGT1, UNC13D, UNC5B, UQCRB, VCPKMT, VDR, VNN1, VPS35, WT1, XBP1, YBX1, ZNF304, ZNF804A

Column: NIHMS1554664-supplement-Sup_DataSet_5.xlsx-GO_MS-Unnamed_24
Caption: top of the list by performing an incremental enrichment analysis (Methods, see Supplementary Data 4–**5**)  Supplementary Data 5 Gene ontologies of brain disorder risk genes based on cMAGMA
Genes (236): A2M, ABAT, ACTG2, ACTR3, ACTR5, ADCY1, ADCY5, ADGRG6, ADIPOQ, ADM, ADORA2A, AGO2, AHNAK2, AOC2, APBA2, APOBEC1, APOE, APPBP2, ARAP3, ARHGEF10L, ARPC3, ARSB, ASNS, ATF4, ATIC, ATP1B3, ATP6V0A4, BAIAP2, BASP1, BAZ2A, BBS1, BCL10, BMP7, CACNA1H, CACNA1S, CAMTA1, CANX, CAPZB, CARS2, CASP8, CAV3, CCL2, CCNT1, CCR2, CD34, CDK14, CHD4, CHRNB2, CIAO3, CIT, CLTC, CNGA4, COX18, CPZ, CSF2RB, CTDP1, CYP2S1, DARS1, DHPS, DLG1, DLG4, DMPK, DNM2, DPYSL2, DUOXA1, DUSP26, EDN1, ELAVL1, EMG1, ENG, ENTPD4, FA2H, FNTB, FOXC1, FOXF1, FSCN1, FUT4, FYCO1, GAL3ST3, GATM, GHRHR, GNA15, GNRH1, GOLPH3, GRAP2, GREM1, GRHL2, GSTP1, GYG1, HGF, HHEX, HMGXB4, HNRNPA0, HNRNPM, HOXB13, HPN, IL15RA, IL2RA, ING2, INS, INSR, IQGAP1, IRS2, ITGB1, ITGB3, JAK2, JDP2, KAT2A, KCNG2, KCNQ2, KIRREL3, KLF2, LGMN, LGR4, LYN, MAP3K5, MAP4, MAP4K4, MAPK14, MAPK3, MAPRE1, MAPT, METRN, MKKS, MLH1, MMACHC, MMP2, MPV17L, MRPL18, MTMR9, MUL1, MYBPC3, MYBPHL, MYC, MYCL, MYOC, MYOCD, NCOA7, NHERF4, NOP53, NRG1, NT5C2, NUS1, OR10V1, P2RX1, P2RX3, PAK1, PAK4, PCGF3, PCSK9, PDGFB, PDSS2, PEA15, PEX5L, PHF19, PHF23, PIK3R2, PINK1, PITPNM2, PKN1, PKN2, PLCD1, PLCG1, PLEKHJ1, PLK1, PPY, PRDM14, PRIMPOL, PRKAA1, PSMA7, PSMC3, PSME3, PTPRR, PYGO2, RAB3A, RABEP1, RAPGEF3, RASA3, RGMA, RNF185, RNF19A, ROCK1, ROCK2, RPL32, RPLP0, RTN2, RYR1, S100A9, SALL4, SEMA3C, SETD6, SETDB2, SHH, SHISA6, SIRT2, SLC10A5, SLC17A8, SLC1A1, SLC32A1, SLC40A1, SLCO2A1, SLCO3A1, SMAD3, SNTA1, SOD1, SOX10, SPEN, SPTBN5, SQSTM1, SREBF1, ST6GALNAC3, STAT5A, SYNJ1, TAF2, TARBP2, TAX1BP1, TMC1, TNC, TNFRSF8, TOP1, TP53I3, TRAF2, TRAP1, TRPM4, TXK, TYRP1, UBE2V2, UBR2, USB1, UTP3, VAV3, VEZT, WARS1, WDR81, XBP1, YBX3

Column: NIHMS1554664-supplement-Sup_DataSet_5.xlsx-GO_MS-Unnamed_25
Caption: top of the list by performing an incremental enrichment analysis (Methods, see Supplementary Data 4–**5**)  Supplementary Data 5 Gene ontologies of brain disorder risk genes based on cMAGMA
Genes (224): AACS, ABCA1, ACSM1, ACTL6B, ADGRG1, ADIPOQ, ADRB1, AJUBA, AKT1, ALDH1L1, ALOX12B, AMFR, ANXA2, AP3D1, APBA1, AQP1, ARHGAP31, ASPM, ATP12A, ATP6V0A1, B4GALNT2, BCCIP, BCHE, BCL3, BHLHE40, BLNK, BMAL1, BMPR1A, C1QBP, CACNG2, CACNG6, CALCA, CAMK2B, CAMSAP3, CAPG, CASP3, CASP8, CASQ1, CBARP, CBFB, CCL11, CCM2L, CD244, CDH8, CDK13, CEP76, CFL1, CHI3L1, CNOT1, COX11, CRH, CST3, CTSC, CUL3, CX3CR1, CXCL1, CXCR4, CYP1A1, CYP27B1, CYP4F11, DHRS4, DLG4, DMGDH, DNM1, DNMT3B, DTX3L, DUOXA2, DYNC2LI1, EFNA2, ELFN1, ERBIN, ESR1, EXOSC4, EZR, FBN2, FBXO31, FGF4, FOXP1, FRYL, GCDH, GMNN, GTF2A1, HCN4, HDAC1, HDAC3, HGS, HIF1A, HM13, HOXB7, HSF2, HSPA2, IFNAR1, IGDCC3, IL2RB, INPP5A, INS, INTS9, ITGA8, ITM2C, ITPKC, KAT5, KCNA4, KIF1B, KPTN, LDLR, LRP4, LRP5, LRRC51, LSM7, MAN2C1, MEF2C, MEFV, METAP2, MMP16, MMP21, MPP2, MRPL2, MRPS9, MTMR14, MXD1, MYBPC1, MYCN, MYOM3, N4BP1, NARS2, NDUFS1, NGDN, NHERF1, NODAL, NR1D1, NRG1, NRG2, NTRK1, OR5A1, PARP10, PAX2, PCDH15, PDE4D, PEX16, PFN2, PHF21A, PIH1D1, PIK3CG, PIK3R2, POFUT4, POLR2C, POLR2E, PPARGC1A, PPAT, PRDM5, PRDX6, PRKACG, PRKG1, PRLH, PRNP, PSMD4, PTCH2, PTH, PTK2B, PTPN2, PYCARD, RAD18, RAMP2, RAPGEF3, RASSF2, RBL1, RBM24, RICTOR, RNF2, ROR2, RP1, RPL27, SEC61B, SGF29, SHH, SHMT1, SKAP1, SLC1A1, SLC22A10, SLC26A3, SLC36A2, SLC7A6, SLC8A1, SLCO1B3-SLCO1B7, SLCO3A1, SMAP2, SMARCD3, SMARCE1, SMG6, SNX9, SOX10, SPR, SPTBN4, SQSTM1, STAM, STAP1, STAT3, STUB1, SVIL, SVIP, SYS1, TALDO1, TARS2, TBX5, TENT2, TERF2, TIGAR, TNFRSF1A, TNFSF8, TP53, TP73, TPCN1, TRIM5, TRPV2, UCMA, USP14, VASP, VDR, VTI1B, WAPL, WT1, ZC3H12A, ZC3H15, ZFYVE1

Column: NIHMS1554664-supplement-Sup_DataSet_5.xlsx-GO_MS-Unnamed_26
Caption: top of the list by performing an incremental enrichment analysis (Methods, see Supplementary Data 4–**5**)  Supplementary Data 5 Gene ontologies of brain disorder risk genes based on cMAGMA
Genes (221): ACOX1, ACTR3, ACVR1, ADAMTS1, ADAMTS3, ADD1, ADIPOQ, AKR1C3, ANO6, APBA1, APOD, AQP3, ARHGEF7, ASB1, ATP1A1, AXIN1, BHLHE40, BNIP3L, BOD1, C6, CACNA1C, CACTIN, CAMK2D, CANX, CAPZB, CASP3, CASR, CATSPER4, CAV1, CCNT2, CDC42, CDH8, CDK13, CDO1, CEP192, CHMP4B, CHRNE, CLCN3, CLEC16A, COA6, COLQ, COQ2, CRB3, CRYZ, CXCL8, CXCR5, CYP1A2, CYP3A5, DDX21, DMRTC2, DNM2, DPYSL2, DUOX2, DYSF, EDN1, EIF4E, EML1, ENG, EPPIN-WFDC6, ERCC2, EXOC5, EZR, F2, FAAH, FAT4, FBL, FGD3, FGF19, FGF20, FGF8, FLOT2, FOXF1, FOXS1, FRS2, FSCN1, GFRA1, GNAI2, H3-4, HAX1, HCK, HDAC1, HDC, HSD3B1, HTRA2, HYAL2, ICAM1, IFNG, IL10, IL12RB1, IL6, INS, INSR, INTS10, IRAG2, IRF5, IRS2, ITGB3, ITGB5, ITIH2, ITLN1, ITM2B, KAT6A, KCNA6, KCNK4, KCNN2, KDM3A, KIRREL1, KMO, KRAS, KSR1, LAMB2, LDLR, LIG4, LIN28A, LSM4, LTA4H, LZTS1, MAP3K7, MAPK1, MAPK3, MDK, MEFV, MEX3D, MIEF1, MRPS10, MRPS30, MSLN, MSX2, MYH6, MYL12B, NCAPH2, NEDD4L, NEK3, NGLY1, NPHP1, NPNT, NRG2, NRP1, OR5A2, ORMDL3, P2RX1, P2RX3, PABPC1, PAK5, PARD3, PARP15, PDGFB, PEX6, PGR, PHC2, PIBF1, PIK3R2, PIP4P1, PIP5K1B, PIWIL4, PNPLA2, PPA2, PPP2R5B, PRKAA1, PRKACA, PRKAR1A, PRKG2, PRL, PSENEN, PSMC2, PSMC3, PSMD7, PTS, QKI, RAB11A, RAD23A, RARS2, RB1CC1, RCAN2, RGS1, RIN3, RIOK2, RPS6KB1, RPS8, RUVBL2, SENP2, SETD2, SFTPD, SHMT1, SIRT3, SIRT6, SLC17A7, SLC22A10, SLC22A25, SLC25A27, SLC6A4, SLC6A9, SLFN11, SLK, SPIDR, SPRED1, SRF, ST20-MTHFS, STC2, STOML1, SYNGR1, SYNJ2, TBX2, TBX3, TERT, TFRC, TNFRSF10A, TP63, TRPC1, TRPC4AP, TXK, UBE2G1, USP2, UTP3, VCL, WDR81, WNT9B, YBX1, YBX3, YWHAH, ZNF217

Column: NIHMS1554664-supplement-Sup_DataSet_5.xlsx-GO_MS-Unnamed_27
Caption: top of the list by performing an incremental enrichment analysis (Methods, see Supplementary Data 4–**5**)  Supplementary Data 5 Gene ontologies of brain disorder risk genes based on cMAGMA
Genes (205): ABHD17C, ACTB, ADORA1, AEBP2, AKT1, ALAS1, AMBP, AMBRA1, AMFR, ANKRD27, AQP2, ARID5B, ASPM, BIN1, BNIP3L, C3AR1, CACYBP, CALB1, CALCA, CAT, CC2D2A, CCL13, CCL7, CCND1, CCR5, CCT8, CDC14A, CDC25B, CDC42, CDH1, CDH12, CDK17, CDT1, CETN3, CHMP4B, CHP1, CLEC16A, CNTLN, CORIN, CPLX3, CRADD, CTNNA2, CYB5B, CYP1A1, CYP20A1, CYP2A13, CYP4F2, DEFA1B, DERL1, DNAJB1, DYNAP, DYRK1A, EDN1, ELAVL1, ELOB, EML1, EPB41L5, ERCC2, FCRL3, FOLR1, FOXC1, FOXP2, FUT1, GAD2, GATA3, GCG, GJA1, GML, GPS2, GRIN2B, GRIN3B, HCN2, HDAC7, HK2, HNRNPF, HOMER1, HOXA7, HRH2, HSD17B1, HSD3B2, HSP90AA1, HSPB1, HSPB7, HSPE1, HYAL2, IFNGR2, IL2RA, INPP5J, INPP5K, IRS2, ITCH, ITIH3, KCNK2, LGI4, LIMA1, LMO2, LNPEP, LPL, LRRC55, MADD, MAGI1, MAP4K1, MEF2A, MESP1, MMP14, MMP3, MMP9, MRPS27, MYH4, MYH7B, MYOG, NAV3, NCBP2, NCOA2, NCOR2, NDFIP2, NFATC4, NKX3-1, NLGN1, NOG, NOX4, NRP1, OR5B12, OXCT1, PARK7, PARS2, PDE5A, PEX19, PIK3CG, POLR2F, POLR2G, POU3F2, POU3F3, PPARGC1B, PSMD6, PTCH1, PTPN3, PTPRN2, PUM1, PXN, QDPR, RAB24, RAB3A, RAB5B, RANGRF, RARA, RELA, RELB, REM1, REST, RHOA, RIMS1, RIMS4, RPGRIP1L, RPL31, RPS19, RRN3, RTN2, RUVBL2, RYR1, SALL1, SATB1, SCN2A, SEL1L, SETD7, SFPQ, SH3BP5, SHC1, SKAP1, SLC22A24, SLC22A25, SLC24A1, SLC25A33, SLC67A1, SLC6A3, SLC6A4, SMARCA2, SNAPC2, SNRPA1, SRC, SREBF1, SRR, STX4, SYDE2, TAL1, TANK, TAX1BP1, TBPL1, TFAP4, TH, THBS1, TRAT1, TRIM71, TRPM6, TTBK2, UBE2N, UGT3A2, USH1G, UTP23, VEGFA, WARS1, WDR36, XBP1, ZFP36L1, ZFYVE16
